Gene lists read by software from the paper's tables and supplementary files (Rummagene). Names were converted to human gene symbols, whatever the organism studied; row order is not kept.

Genes (6): CD19, CD79A, CXCL8, IL7, MTR, PTPRC
Column: fneur-15-1437778.nxml-Table_1-Category

Genes (5): CD19, CD79A, CXCL8, IL7, PTPRC
Column: Table_1.DOCX-0-Gene

Genes (185): ADAM9, AHSP, ALAS2, ALKBH5, ALYREF, AMFR, ANKRD11, ANKRD36B, ANXA3, APH1A, APLP2, AREG, ARF6, ARG1, ATRX, BANK1, BCL2L1, BLK, BLNK, BORCS5, BTG1, C5orf22, CAMP, CASP2, CCR3, CD19, CD200, CD22, CD24, CD3G, CD69, CD72, CD79A, CDCA7L, CDS2, CEACAM8, CELF1, CELF2, CHI3L1, CHP1, CLC, CLEC7A, CLIC3, CLIP1, COPG1, CPA3, CR2, CRKL, CRTAP, CXCL8, CYBRD1, CYRIB, DEDD, DEFA4, DNAJC14, DUSP2, EBF1, EGR1, EIF2S3, EPB42, ESF1, EXOSC6, F5, FCER2, FCRL1, FCRL2, FCRLA, FEM1C, FKBP5, G0S2, GALNT1, GASK1B, GM2A, GNS, GON4L, HBD, HBM, HDC, HINT3, HIPK3, HLA-DQB1, HYCC2, IFI6, IL7, KCNE3, KCNJ2, KLHDC10, KRT1, LAMP1, LCN2, LONRF1, LRRC25, LRRC41, LTF, LYZ, MDM4, MFAP3, MLLT10, MOCS3, MS4A1, MS4A3, NAA15, NFKBIZ, NR4A2, NUDT4, NUTF2, P2RX5, PAWR, PFN1, PKIG, PKN2, PLA2G4A, PLPP5, POLK, POU2AF1, PPIG, PPP1R12A, PPP4R3B, PRF1, PTP4A1, PTPRC, PTPRK, QKI, RAPGEF6, RASEF, RASGRP3, RBBP4, RBM14, RBM25, RBM41, REL, RHOB, RNF103, RORA, RPL36A, RPN1, RTN3, SAFB, SCN3A, SELENBP1, SEPTIN7, SERPINB9, SERTAD3, SF3B6, SIRAL2, SKI, SMCHD1, SNCA, SNRNP40, SORT1, SOWAHC, SPPL2B, SRGN, SSBP1, STAG3, STAP1, STAT2, STRADB, STRAP, STT3A, TAPBP, TBL1XR1, TCL1A, TCN1, TGIF1, THRAP3, TMEM176A, TMOD3, TOMM22, TOP1, TOP2A, TRAK2, TRIM58, TSPAN13, TSPAN14, TSPAN5, TYMP, UBE2M, UBE4B, USP1, VPREB3, WASHC4, WDFY2, YWHAE, ZSCAN18
Column: Table_2.XLSX-GSE21942_DEG-symbol

Genes (1375): A2M, ABCC4, ACKR1, ACKR2, ACKR3, ACKR4, ACO1, ACTA1, ACTG1, ACVR1B, ACVR1C, ACVR2A, ACVR2B, ACVRL1, ADA2, ADAR, ADCYAP1R1, ADIPOQ, ADIPOR1, ADIPOR2, ADM, ADM2, ADRB1, ADRB2, ADRM1, AEN, AGER, AGRP, AGT, AGTR1, AGTR2, AHNAK, AIMP1, AKT1, AKT2, AKT3, ALB, AMBN, AMELX, AMH, AMHR2, ANGPT1, ANGPT4, ANGPTL1, ANGPTL2, ANGPTL3, ANGPTL4, ANGPTL5, ANGPTL6, ANGPTL7, ANOS1, ANXA6, AP3B1, APLN, APLNR, APOBEC3A, APOBEC3C, APOBEC3F, APOBEC3G, APOBEC3H, APOD, APOH, APOM, AQP9, AR, ARAF, AREG, ARG2, ARRB1, ARTN, AVP, AVPR1A, AVPR1B, AVPR2, AZGP1, AZU1, B2M, BACH2, BCL10, BCL3, BDNF, BECN1, BID, BIRC5, BLNK, BMP1, BMP10, BMP15, BMP2, BMP3, BMP4, BMP5, BMP6, BMP7, BMP8A, BMP8B, BMPR1A, BMPR1B, BMPR2, BPHL, BPI, BPIFA1, BPIFA2, BPIFA3, BPIFB1, BPIFB2, BPIFB3, BPIFB4, BPIFB6, BPIFC, BRAF, BRD8, BST2, BTC, BTK, C3, C3AR1, C5, C5AR1, C5AR2, C8G, CACYBP, CALCA, CALCB, CALCR, CALCRL, CALR, CAMP, CANX, CARD11, CASP3, CAT, CBL, CBLB, CBLC, CCK, CCL1, CCL11, CCL13, CCL14, CCL15, CCL16, CCL17, CCL18, CCL19, CCL2, CCL20, CCL21, CCL22, CCL23, CCL24, CCL25, CCL26, CCL27, CCL28, CCL3, CCL3L1, CCL3L3, CCL4, CCL4L1, CCL4L2, CCL5, CCL7, CCL8, CCN1, CCN2, CCN3, CCR1, CCR10, CCR3, CCR4, CCR5, CCR6, CCR7, CCR8, CCR9, CCRL2, CD14, CD19, CD1A, CD1B, CD1C, CD1D, CD1E, CD209, CD22, CD244, CD247, CD28, CD320, CD3D, CD3E, CD3G, CD4, CD40, CD40LG, CD48, CD70, CD72, CD74, CD79A, CD79B, CD81, CD86, CD8A, CD8B, CDC42, CDH1, CDK4, CDNF, CELA1, CER1, CETP, CGA, CGB1, CGB2, CGB3, CGB5, CGB7, CGB8, CHGA, CHGB, CHIT1, CHP1, CHP2, CHUK, CIITA, CKLF, CLCF1, CLDN4, CLEC11A, CLEC4M, CMA1, CMKLR1, CMTM1, CMTM2, CMTM3, CMTM4, CMTM5, CMTM6, CMTM7, CMTM8, CNTF, CNTFR, COLEC10, COLEC12, CORT, CR2, CRABP1, CRABP2, CREB1, CRH, CRHR1, CRHR2, CRIM1, CRIPTO, CRIPTO3, CRLF1, CRLF2, CRLF3, CRP, CSF1, CSF1R, CSF2, CSF2RA, CSF2RB, CSF3, CSF3R, CSH1, CSH2, CSHL1, CSK, CSPG5, CSRP1, CST4, CTF1, CTLA4, CTSB, CTSE, CTSG, CTSL, CTSS, CX3CL1, CX3CR1, CXCL1, CXCL10, CXCL11, CXCL12, CXCL13, CXCL14, CXCL16, CXCL17, CXCL2, CXCL3, CXCL5, CXCL6, CXCL8, CXCL9, CXCR1, CXCR2, CXCR3, CXCR4, CXCR5, CXCR6, CYBB, CYLD, CYSLTR1, CYSLTR2, DAXX, DCD, DCK, DDX17, DEFA1, DEFA1B, DEFA3, DEFA4, DEFA5, DEFA6, DEFB1, DEFB103A, DEFB103B, DEFB104A, DEFB104B, DEFB105A, DEFB105B, DEFB106A, DEFB106B, DEFB107A, DEFB107B, DEFB108B, DEFB110, DEFB112, DEFB113, DEFB114, DEFB115, DEFB116, DEFB118, DEFB119, DEFB121, DEFB123, DEFB124, DEFB125, DEFB126, DEFB127, DEFB128, DEFB129, DEFB130A, DEFB130B, DEFB131A, DEFB131B, DEFB132, DEFB134, DEFB135, DEFB136, DEFB4A, DEFB4B, DES, DHX58, DKK1, DLL4, DMBT1, DUOX1, DUOX2, EBI3, ECD, ECPAS, EDN1, EDN2, EDN3, EDNRA, EDNRB, EED, EGF, EGFR, EIF2AK2, ELANE, ELAVL1, ELN, ENDOU, ENG, EPGN, EPO, EPOR, EPPIN, ERAP1, ERAP2, EREG, ESM1, ESR1, ESR2, ESRRA, ESRRB, ESRRG, F2R, F2RL1, FABP12, FABP2, FABP3, FABP4, FABP5, FABP6, FABP7, FABP9, FAM3B, FAM3C, FAM3D, FAS, FASLG, FCER1G, FCGR2B, FCGR3A, FCGR3B, FCGRT, FCN2, FGA, FGF1, FGF10, FGF11, FGF12, FGF13, FGF14, FGF16, FGF17, FGF18, FGF19, FGF2, FGF20, FGF21, FGF22, FGF23, FGF3, FGF4, FGF5, FGF6, FGF7, FGF8, FGF9, FGFR1, FGFR2, FGFR3, FGFR4, FGFRL1, FGR, FIGNL2, FLT1, FLT3, FLT3LG, FLT4, FOS, FPR1, FPR2, FSHB, FSHR, FURIN, FYN, GAL, GALP, GALR2, GALR3, GAST, GBP2, GCG, GCGR, GDF1, GDF10, GDF11, GDF15, GDF2, GDF3, GDF5, GDF6, GDF7, GDF9, GDNF, GFAP, GH1, GH2, GHR, GHRH, GHRHR, GHRL, GHSR, GIP, GIPR, GKN1, GLP1R, GLP2R, GMFB, GMFG, GNAI1, GNLY, GNRH1, GNRH2, GNRHR, GPER1, GPHA2, GPHB5, GPI, GPR17, GPR32, GPR33, GRAP2, GRB2, GREM1, GREM2, GRK2, GRN, GRP, GSK3B, GUCA2A, GZMB, HAMP, HBEGF, HCK, HCST, HDAC1, HDGF, HDGFL3, HFE, HGF, HJV, HLA-A, HLA-B, HLA-C, HLA-DMA, HLA-DMB, HLA-DOA, HLA-DOB, HLA-DPA1, HLA-DPB1, HLA-DQA1, HLA-DQA2, HLA-DQB1, HLA-DRA, HLA-DRB1, HLA-DRB3, HLA-DRB4, HLA-DRB5, HLA-E, HLA-F, HLA-G, HMGB1, HMOX1, HNF4A, HNF4G, HRAS, HRG, HSP90AA1, HSP90AB1, HSPA1A, HSPA1B, HSPA1L, HSPA2, HSPA4, HSPA5, HSPA6, HSPA8, HTN1, HTN3, HTR1A, HTR3A, HTR3B, HTR3C, HTR3D, HTR3E, IAPP, ICAM1, ICAM2, ICOS, IDO1, IFI30, IFIH1, IFITM1, IFNA1, IFNA10, IFNA13, IFNA14, IFNA16, IFNA17, IFNA2, IFNA21, IFNA4, IFNA5, IFNA6, IFNA7, IFNA8, IFNAR1, IFNAR2, IFNB1, IFNE, IFNG, IFNGR1, IFNGR2, IFNK, IFNL1, IFNL2, IFNL3, IFNLR1, IFNW1, IGF1, IGF1R, IGF2, IGF2R, IGH, IGK, IGL, IKBKB, IKBKE, IKBKG, IL10, IL10RA, IL10RB, IL11, IL11RA, IL12A, IL12B, IL12RB1, IL12RB2, IL13, IL13RA1, IL13RA2, IL15, IL15RA, IL16, IL17A, IL17B, IL17C, IL17D, IL17F, IL17RA, IL17RB, IL17RC, IL17RD, IL17RE, IL18, IL18R1, IL18RAP, IL19, IL1A, IL1B, IL1R1, IL1R2, IL1RAP, IL1RN, IL2, IL20, IL20RA, IL20RB, IL21, IL21R, IL22, IL22RA1, IL22RA2, IL23A, IL23R, IL24, IL25, IL26, IL27, IL27RA, IL2RA, IL2RB, IL2RG, IL3, IL31, IL31RA, IL32, IL33, IL33R, IL34, IL36A, IL36B, IL36G, IL36R, IL36RN, IL37, IL38, IL3RA, IL4, IL4R, IL5, IL5RA, IL6, IL6R, IL6ST, IL7, IL7R, IL9, IL9R, ILK, INHA, INHBA, INHBB, INHBC, INHBE, INPP5D, INS, INS-IGF2, INSL3, INSL4, INSL5, INSL6, INSR, IREB2, IRF1, IRF3, IRF5, IRF7, IRF9, ISG15, ISG20, ISG20L2, ITGAL, ITGAV, ITGB2, ITK, JAG1, JAG2, JAK1, JAK2, JUN, JUND, KCNH2, KDR, KIR2DL1, KIR2DL2, KIR2DL3, KIR2DL4, KIR2DL5A, KIR2DS1, KIR2DS3, KIR2DS4, KIR2DS5, KIR3DL1, KIR3DL2, KIR3DL3, KITLG, KL, KLKB1, KLRC1, KLRC2, KLRC3, KLRC4, KLRD1, KLRK1, KNG1, KRAS, LACRT, LALBA, LANCL1, LAT, LBP, LCK, LCN1, LCN10, LCN12, LCN15, LCN2, LCN6, LCN8, LCN9, LCNL1, LCP2, LEAP2, LECT2, LEFTY1, LEFTY2, LEP, LEPR, LGMN, LGR4, LGR5, LGR6, LHB, LHCGR, LIF, LIFR, LILRB3, LIMS1, LMBR1, LMBR1L, LOC102723407, LOC102724971, LPA, LRP1, LRSAM1, LTA, LTB, LTB4R, LTB4R2, LTBP1, LTBP2, LTBP3, LTBP4, LTBR, LTF, LYN, LYZ, MALT1, MANF, MAP2K1, MAP2K2, MAP3K14, MAP3K8, MAPK1, MAPK14, MAPK3, MAPK8, MAPT, MARCO, MASP1, MASP2, MAVS, MBL2, MC1R, MC2R, MC3R, MC4R, MCHR1, MCHR2, MDK, MET, MIA, MICA, MICB, MIF, MLN, MLNR, MMP12, MMP9, MPL, MPO, MR1, MSR1, MSTN, MTNR1A, MTNR1B, MUC4, MUC5AC, MX1, MX2, MYDGF, NAMPT, NCK1, NCK2, NCOR2, NCR1, NCR2, NCR3, NDP, NDRG1, NEDD4, NENF, NEO1, NFAT5, NFATC1, NFATC2, NFATC3, NFATC4, NFKB1, NFKBIA, NFKBIB, NFKBIE, NFKBIZ, NFYA, NFYB, NFYC, NGF, NGFR, NLRX1, NMB, NMBR, NOD1, NOD2, NODAL, NOS1, NOS2, NOX1, NOX3, NOX4, NOX5, NPFF, NPPA, NPPB, NPPC, NPR1, NPR3, NPY, NR0B1, NR0B2, NR1D1, NR1D2, NR1H2, NR1H3, NR1H4, NR1I2, NR1I3, NR2C1, NR2C2, NR2E1, NR2E3, NR2F1, NR2F2, NR2F6, NR3C1, NR3C2, NR4A1, NR4A2, NR4A3, NR5A1, NR5A2, NR6A1, NRAS, NRG1, NRG2, NRG3, NRG4, NRP1, NRP2, NRTN, NTF3, NTF4, NTS, NUDT6, OAS1, OASL, OBP2A, OBP2B, OGFR, OGN, OLR1, OPRD1, OPRK1, OPRL1, OPRM1, ORM1, ORM2, OSGIN1, OSM, OSMR, OSTN, OXT, OXTR, PAEP, PAK1, PAK2, PAK3, PAK4, PAK5, PAK6, PCSK1, PCSK2, PDCD1, PDF, PDGFA, PDGFB, PDGFC, PDGFD, PDGFRA, PDGFRB, PDGFRL, PDIA2, PDIA3, PDK1, PDYN, PENK, PF4, PF4V1, PGC, PGF, PGLYRP1, PGLYRP2, PGLYRP3, PGLYRP4, PGR, PGRMC2, PI15, PI3, PIK3CA, PIK3CB, PIK3CD, PIK3CG, PIK3R1, PIK3R2, PIK3R3, PIK3R5, PLA2G2A, PLAAT4, PLAU, PLAUR, PLCG1, PLCG2, PLSCR1, PLTP, PLXNA1, PLXNA2, PLXNA3, PLXNA4, PLXNB1, PLXNB2, PLXNB3, PLXNC1, PLXND1, PMCH, PML, PMP2, PNOC, POMC, PPARA, PPARD, PPARG, PPBP, PPIA, PPP3CA, PPP3CB, PPP3CC, PPP3R1, PPP3R2, PPP4C, PPY, PRDX1, PRDX2, PRF1, PRKCA, PRKCB, PRKCG, PRKCQ, PRL, PRLH, PRLHR, PRLR, PROC, PROCR, PROK1, PROK2, PRTN3, PSMB8, PSMC1, PSMC2, PSMC3, PSMC4, PSMC5, PSMC6, PSMD1, PSMD10, PSMD11, PSMD13, PSMD14, PSMD2, PSMD3, PSMD4, PSMD5, PSMD6, PSMD7, PSMD8, PSME1, PSME2, PSME3, PSPN, PTAFR, PTGDR, PTGDR2, PTGDS, PTGER1, PTGER2, PTGER3, PTGER4, PTGFR, PTGS2, PTH, PTH1R, PTH2, PTH2R, PTHLH, PTK2, PTK2B, PTN, PTPN11, PTPN6, PTPRC, PTX3, PYY, QRFP, R3HDML, RABEP1, RABEP2, RAC1, RAC2, RAC3, RAET1E, RAET1G, RAET1L, RAF1, RARA, RARB, RARG, RASGRP1, RASGRP3, RBP1, RBP2, RBP4, RBP5, RBP7, REG1A, REG3G, RELA, RELB, RETN, RETNLB, RFX5, RFXANK, RFXAP, RHOA, RIGI, RLN1, RLN2, RLN3, RNASE2, RNASE3, RNASE7, RNASEL, ROBO1, ROBO2, ROBO3, RORA, RORB, RORC, RSAD2, RXFP1, RXFP2, RXFP3, RXRA, RXRB, RXRG, S100A1, S100A10, S100A11, S100A12, S100A13, S100A14, S100A16, S100A2, S100A3, S100A5, S100A6, S100A7, S100A7A, S100A8, S100A9, S100B, S100G, S100P, S100Z, S1PR1, S1PR2, SAA1, SAA2, SBDS, SCG2, SCGB3A1, SCT, SCTR, SDC1, SDC2, SDC3, SDC4, SECTM1, SEM1, SEMA3A, SEMA3B, SEMA3C, SEMA3D, SEMA3E, SEMA3F, SEMA3G, SEMA4A, SEMA4B, SEMA4C, SEMA4D, SEMA4F, SEMA4G, SEMA5A, SEMA5B, SEMA6A, SEMA6B, SEMA6C, SEMA6D, SEMA7A, SEMG1, SEMG2, SEPTIN7, SERPINA3, SERPIND1, SFTPA1, SFTPA2, SFTPD, SH2D1A, SH2D1B, SH3BP2, SHC1, SHC2, SHC3, SHC4, SKIC2, SLC10A2, SLC11A1, SLC22A17, SLC29A3, SLC40A1, SLIT1, SLIT2, SLPI, SLURP1, SOCS1, SOCS3, SOD1, SORT1, SOS1, SOS2, SP1, SPAG11A, SPAG11B, SPINK5, SPP1, SRC, SST, SSTR1, SSTR2, SSTR5, STAB2, STAT1, STAT3, STC1, STC2, STING1, SYK, SYTL1, TAC1, TACR1, TAFA1, TAFA2, TAFA3, TAFA4, TAFA5, TANK, TAP1, TAP2, TAPBP, TAPBPL, TBK1, TCF7L2, TCHHL1, TEC, TEK, TFR2, TFRC, TG, TGFA, TGFB1, TGFB2, TGFB3, TGFBR1, TGFBR2, TGFBR3, THBS1, THPO, THRA, THRB, TIE1, TINAGL1, TK2, TKFC, TLR1, TLR2, TLR3, TLR4, TLR7, TLR8, TMPRSS6, TMSB10, TMSB15A, TMSB15B, TMSB4X, TMSB4Y, TNC, TNF, TNFAIP3, TNFRSF10A, TNFRSF10B, TNFRSF10C, TNFRSF10D, TNFRSF11A, TNFRSF11B, TNFRSF12A, TNFRSF13B, TNFRSF13C, TNFRSF14, TNFRSF17, TNFRSF18, TNFRSF19, TNFRSF1A, TNFRSF1B, TNFRSF21, TNFRSF25, TNFRSF4, TNFRSF6B, TNFRSF8, TNFRSF9, TNFSF10, TNFSF11, TNFSF12, TNFSF13, TNFSF13B, TNFSF14, TNFSF15, TNFSF18, TNFSF4, TNFSF8, TNFSF9, TOR2A, TPM2, TPT1, TRAF3, TRH, TRHR, TRIM22, TRIM27, TRIM5, TRPC4AP, TSHB, TSHR, TSLP, TUBB3, TXK, TXLNA, TYK2, TYMP, TYROBP, UBR1, UBXN1, UCN, UCN2, UCN3, ULBP1, ULBP2, ULBP3, UMODL1, UNC93B1, UTS2, UTS2B, VAV1, VAV2, VAV3, VCAM1, VDR, VEGFA, VEGFB, VEGFC, VEGFD, VGF, VIM, VIP, VIPR1, VIPR2, VTN, WFDC2, WFIKKN1, WNT5A, XCL1, XCL2, XCR1, ZAP70, ZC3HAV1, ZC3HAV1L, ZYX
Column: Table_3.XLSX-Sheet1-Symbol

Paper: PMC11631747
